Gene lists read by software from the paper's tables and supplementary files (Rummagene). Names were converted to human gene symbols, whatever the organism studied; row order is not kept.

Genes (174): TANC1, SDK2, AGBL4, UNC13A, MANSC1, TPPP3, BAALC, LHX2, KLHL41, KIAA1549L, CDKN2B, GPHN, NALCN, CACNG4, DNAI4, SYNGR1, SLC16A14, RAB36, DCLK1, PDE7B, PLCB1, APLN, ADAMTSL3, WASF3, C10orf90, GAD1, CD55, RGMA, SLC16A10, CAPN5, C11orf96, FBXO3, PGF, ISLR, CSTPP1, GRID1, OSM, C1orf21, NFAM1, ETS1, ALX4, GRIK1, FAM110D, TEX38, TAFA2, CEP126, PIANP, NGEF, ANKS1B, GALNT16, KCNJ12, EBI3, LMO2, CDKL5, SETBP1, CAMK2N1, NNMT, KIAA0825, PROC, HCN4, KIAA1217, MTSS1, FSIP1, PLCE1, BHLHE22, TCEAL6, SPAG1, WNT2B, CCDC34, PBX1, TNFRSF25, AMBRA1, SERTM1, XKR4, SPATS1, CHN2, ANK3, TNXB, ASS1, ODAD2, KIAA1549, KIF16B, BEND5, TCF7L1, RABGAP1L, DNER, FANK1, ZBTB47, CD44, ABCG4, CACNA1C, KCNC1, ASTN1, ITIH4, RSPH1, PLEKHG5, MICAL2, STAC, ENHO, RFTN1, CACNA2D3, COL20A1, MAP6, PCDH18, ATP2B4, C8B, MBD3L1, KIAA0319, IL17D, MYO5C, IL17RD, FOXD1, NT5E, BMERB1, PTPRO, ZNF44, FGF1, MYO5A, PPP1R14C, SLC4A8, GPR4, ZNRF2, TRIM7, ABCA3, COL13A1, IKZF2, FAM131B, CYS1, MSRB3, TGFBI, ARHGAP22, MDGA1, RGS17, ENOX1, MYLK4, CYP7B1, ARHGEF28, FRMD3, DBNL, AMOT, KIF9, CRYBG3, LRRK1, NPHP1, SRSF8, CAPRIN1, TEX36, MTUS2, TMEM200A, DOCK11, ZNF365, RIN1, REEP2, LRRC49, MAP3K7CL, NR4A3, SLC39A8, GADL1, VSTM2L, TLE1, GNAZ, ZDHHC8, TPD52, ARHGAP29, SDSL, TSPAN11, SYN2, SULF2, KITLG, MARK1, RUNX1T1, CD59, MYO1E, TCP11L1
Column: 41467_2019_11910_MOESM5_ESM.xlsx-up_A673_sh4_vs_A673_scr-Unnamed_7
Caption: The influence of RPSAP5**2**  Supplementary Data 2

Genes (264): SSX4B, LPL, HBEGF, CASP1, TBX1, HOXB5, SPP1, WTIP, TMEM71, BAIAP2L1, CALHM2, FREM2, GLIPR1, NFE2L3, FOXF2, TNFAIP6, RNF135, PDE10A, CNTN6, TMEM169, NPY5R, GIPC3, PLK2, LEF1, RGS2, MORC1, MAPK4, FGD4, OR1A1, LY96, FUCA2, ZEB1, RGS18, MROH2B, AHR, LTBP1, NR0B1, FAM111A, PRSS12, TMTC1, OR52I2, LGI2, RGS5, DNAH10, BCHE, DACH1, CPT1C, EGR1, ZDHHC23, APBA2, SYNPR, CSGALNACT1, NHS, PATJ, BMP6, DNAH14, PCOLCE2, RSPO3, SAA2, EFEMP1, ADARB2, EHBP1L1, MICB, ELOVL2, PDLIM3, TWIST2, CORO2A, PBOV1, SLITRK6, BACE2, SAA1, GJA1, C11orf52, LBH, VAV1, PAQR5, SLC12A2, ADAMTS4, ANO3, PDE8B, RCN3, TGM2, PLSCR4, AIF1L, PTPRZ1, SLC25A4, TFPI2, PRR35, MAL, MEST, CLDN11, GRB14, FAM110C, ADGRB3, AREG, BTBD17, TRIM71, APOC1, TNIP3, SNX7, CDH10, CYP1B1, ITGA8, SPRR2A, GIMAP2, PRKG1, NPY, SSX7, PCDH20, FUT9, CYP2J2, RGS1, HLA-DPB1, ITGA6, CCN1, DMD, CTSC, TMEM184A, CD109, EXOC3L4, DSP, MFAP5, EFCAB3, CYBA, HEBP2, TPM2, IGFBP3, AMER2, NTS, SLC18B1, NEMP2, CXADR, LIN28B, ISL2, ST6GALNAC3, TNFSF13B, BTBD16, NEK4, SPHKAP, CYP4V2, ST8SIA1, HKDC1, JAZF1, MMP11, ANGPTL1, SCRG1, ACTL8, SUSD5, STOX2, CES1, GPC3, ACOT12, KRT18, ADGRE2, LRRC34, ATP11A, LITAF, GUCA2A, KRT84, ABCD2, MGST1, HDAC9, TIAM1, FHL2, GATM, GCA, ACSL1, SLC44A1, ARMCX1, TMEFF2, CARD16, FGF12, PAPSS2, IL12A, PLAC1, CLGN, MT1M, TM4SF18, TCIRG1, EPAS1, MEF2C, SERPINB2, PAX1, PRKCZ, PRDM5, ADH1A, TPD52L1, ENPP3, PAWR, CRABP1, PALM3, RGS7BP, PHACTR1, COL2A1, PTN, GLIPR1L2, MCEMP1, NKAIN3, MCTP1, NRG2, MLC1, APOBEC3F, SYBU, CHSY3, TMEM144, EPHA7, ARAP3, PITX2, NLGN1, F11R, NUAK2, PLAC9, FAM169A, SLC16A4, RAB7B, CLCN4, MYO16, SSX1, HSPA2, CDH23, MAGEA2B, CD9, GAL, CAVIN3, CA8, KRTAP9-9, FAM234A, UNC80, JCAD, CYP3A43, ISM2, ENKD1, CLEC11A, CMTM8, EGF, GPR160, CHRNA5, CSTA, MFAP3L, TRIML2, SLC10A1, GPR37, UNC5D, CDC42EP1, IL1B, PARP8, ALDH1A1, STYK1, HGD, SNTB1, SLC7A8, NDNF, ARHGAP31, DPP4, SNTG1, IFIH1, TIMP3, KIF21A, STRA6, CCDC149, PAPLN, CMKLR1, CARMIL1, NPY1R
Column: 41467_2019_11910_MOESM5_ESM.xlsx-down_A673_sh4_vs_A673_scr-Unnamed_7
Caption: The influence of RPSAP5**2**  Supplementary Data 2

Genes (1990): PAPSS1, R3HDM2, KIF21A, STAG1, TXNDC5, MGRN1, CDC37, KIF1B, MTHFD1L, GNB1, COL5A1, KIF5B, MRPL42, PPARGC1B, AGFG1, ANP32E, EXT2, AUH, LSS, MGAT3, ZCCHC7, THBS3, RAB8A, APC, NFE2L2, SENP1, SENP5, KCNN1, NOTCH2, ARHGAP21, JCAD, LRIG1, CHD9, SEMA6A, DAB1, ABCA13, PLXDC2, RAB2A, SHISA6, PRRC1, AGAP1, SCARA3, DGCR2, ODF2, ZFP91, PITPNB, RAB13, CPNE3, TRIR, PTP4A2, TRIB2, SLC7A2, TPR, TNPO3, DAZAP1, ANAPC7, HDGF, ARID1A, PDE10A, BRIP1, DEK, HMCN1, RBMX, TPI1, U2AF2, PPP6C, UGT3A2, PRKG1, KIAA1217, PSMA7, CKAP5, ZNF461, CEP85, TMED5, PAFAH1B2, LEMD3, DCDC2, SLC35F2, THAP12, SYT1, FNBP1, C2orf76, QTRT2, MAP3K5, SYNPO, MDK, OTUD1, FARSB, SRPK2, FANCA, ST3GAL4, POLR2A, GLG1, CSRP1, MRPL30, CYRIA, TMEM165, SAR1A, OSTC, NEO1, LRFN2, RBL2, SSBP2, CERS6, SRD5A1, DOCK1, MAD1L1, PCBD2, PCSK5, ZNF587, MIDN, IGHMBP2, DNAJA2, CAV2, SPRED2, ELOVL4, RTRAF, HNRNPH2, SSH2, ARSB, NRG1, MYL12A, FBXO42, ANGPT1, GARRE1, PRPS2, TAOK1, SCAI, DCTN4, SPPL3, LDB3, SLC26A2, DKK2, TMEM168, TOP6BL, SH3PXD2A, MTERF1, ABL1, TMOD3, LMAN1, FANCM, USP16, RNPS1, BCL11B, CSTF3, XXYLT1, FAM89A, GPC4, DHX30, SREK1, RB1CC1, GLI2, GOLM2, DHFR, TMED10, FAM3C, HEATR5A, TLK1, TRA2A, DYNLL1, PCNX4, DAGLB, HMGN2, IQGAP2, ANLN, DLG5, PMF1-BGLAP, THAP5, PPP1R1A, TTYH3, TK1, IGF1R, C11orf58, NUSAP1, PGK1, ZNF318, BCAT1, STC1, ADAM32, STARD7, NSUN6, CLEC16A, GNG12, SUN1, MXRA7, PAICS, MAT2A, UTRN, SACS, CEP192, CCNA2, ALDOA, AFAP1, ILRUN, GPALPP1, MED14, COX6B1, NCK2, TLE3, B4GALT5, ASCC3, EPHA2, TFRC, PEBP1, MCM4, HMMR, HGS, HS3ST2, ATP11B, FCHSD2, RAB18, CALU, LRRFIP1, PTBP1, TOMM20, MAP1B, HSPA9, FBN2, NUF2, OSBPL8, EMP1, LUC7L2, PTP4A1, GPC6, TMEM164, ELOVL6, COL13A1, PRPF38A, LIMS1, DIS3L2, IGF2BP3, TMEM94, BCAT2, RTN4, APOBEC3G, SEH1L, DAZAP2, ZNF714, PCNP, DPYSL2, PTPRK, KLHL9, MSN, PGRMC1, FARS2, WLS, RFC3, NOP56, CATSPERT, TNFRSF10B, TMEM131L, RPSA, SMAD6, LRRC1, SHANK2, HNRNPA3, SLC1A1, HMGB2, DONSON, KPNA4, GLO1, LINGO1, KPNB1, SLC31A1, MGAT4C, OSTM1, PAN3, CEP112, YWHAZ, TUBA1B, SLMAP, PPP1R21, CNNM4, PSMA1, POLD3, PLEKHB2, SLC6A15, UQCR11, TGIF1, PTPN13, GNG2, EPS15, ATP2A2, VDAC1, AGO1, TAB2, AGAP3, MTAP, UBE2G2, PPP1R16A, MLLT11, MRPS6, VPS13A, ZNF195, PKP4, BCLAF1, ARB2A, TAPT1, SETD2, KBTBD11, ATP11C, NR2C2, KCTD17, YWHAQ, BBX, SAP130, COCH, CRCP, OGDH, RPL10, LRRC28, FAT3, FEM1C, SLC35F6, NDC1, GPI, METTL2A, LARP4, PCBP2, XIAP, GLCE, USP12, PALM, OTULIN, STIM2, PHC3, HACD3, HNRNPUL1, KCNE4, AJUBA, PRKCB, RUFY2, BCR, LRP1B, BMPR1A, IBTK, ST7, PKP1, LPIN2, ABCC4, B4GALT1, VPS50, MAP4K3, ZNF562, GANAB, MINDY3, RCC1, IL4I1, GNAI2, ZRSR2, SEC22B, VWA8, USP33, BCOR, ESCO2, CLCN3, YTHDF2, TNRC6B, NOS1, DNMT3A, NBEA, PDPK1, ATXN2, NYAP2, PRR14L, MSI2, SPPL2B, EP400, YWHAG, SMG1, BBS9, DAPK1, LBR, RPL37, ZNF326, TASOR2, DDR2, PCDHGB4, NF2, SKA1, PDE4B, TRIM44, ARID3A, TCP11L1, TMCO1, DLG1, CASC3, RNF141, CLDN1, FOXN3, AHNAK, PARN, ZSWIM6, TRMT2B, RPS2, BOLA2, RPN2, SPDYA, HOMEZ, OTX2, DNAH3, MEGF9, CYCS, CSDE1, ARID3B, PROSER2, OTUD4, PHKA2, ALG5, DIAPH3, TTC28, SSR2, XPO7, DOP1B, FGFRL1, CALM3, ZNF280B, LDLRAD3, MVB12B, SYT14, ATP5F1C, SCAMP1, SPOPL, THSD4, SF3B3, AQR, ACACB, SLAIN1, TULP3, SERPINE2, TPM3, QKI, RRM1, SHTN1, ZNF395, AMBRA1, FADS1, FAT4, CDC50A, HMGCR, PLXND1, WDTC1, CRTAP, ANKRD30BL, HNRNPU, BASP1, STARD9, KPNA6, SPIRE1, IL6ST, TRPV1, PLSCR4, TP63, EDEM3, ABCB6, RTN3, AOPEP, ABHD6, NTPCR, PKM, EZH2, AP4E1, ANO8, MDN1, CKLF, MMP2, TOP1, SPC24, CLASP1, PCM1, TMEM181, AKAP12, DROSHA, MED13L, LY96, DEDD, PCMTD2, CTSB, ARK2N, SGMS1, TLE5, USP34, ZC3H11A, PSAP, HNRNPF, SLC26A3, ACO2, TRAF2, RAB21, FGD6, HERC1, DMD, ARMH3, CACHD1, ABLIM1, INO80C, CTSC, USP22, NCAM1, SLC25A26, C18orf54, NHLRC2, CUL1, RNF121, SH3TC1, GMPS, WDR4, LONP1, PON1, WWOX, TGOLN2, ZNF182, ASAP1, DOCK4, HDHD2, POLE3, CCNT1, NALF1, RAB7A, TFPI, BPTF, YES1, PPP2R2A, INO80, DLD, PAPPA, FTH1, WBP2, SF1, IRGQ, ACP1, AASDHPPT, WIZ, RBBP9, SPAG9, SNX18, SRP14, PDGFC, UBQLN1, API5, RNGTT, WWP2, PCNX1, PTTG1IP, MDM4, CDK1, RAP1A, C9orf85, RPL12, ANKHD1-EIF4EBP3, UBE2D3, PEG10, CYB5D2, NBPF10, RNF145, NPLOC4, YTHDF3, SEPTIN6, LSM14A, PRKAR1A, PJA2, FAF1, GATC, NDUFA12, GMFB, TMEM233, NCDN, AHCYL1, PWP1, PHF20, ZC2HC1B, APLP2, PARD3, MAGI1, NIPBL, TMEM47, PDHX, PRSS35, ZCCHC14, UBE2K, PCGF6, SRBD1, HYOU1, EEIG2, CNOT6, SOX6, PCDHB16, UBP1, HP1BP3, MEGF10, MMP1, CCT4, GEMIN5, RALBP1, CLASP2, MINK1, SAMD4B, ELP3, ADGRB3, UBE2G1, HIBCH, ZNF107, DGKI, DNAJA1, CYP4V2, ASAP2, SPTBN1, GSE1, ALX4, TMEM245, MTCL2, DDX3X, PPP1R12A, VPS35, MPV17, TGFBRAP1, NECTIN1, KAT7, ZC3H7B, MYO9A, MREG, TAB3, ANO6, KLHDC2, GSK3A, FKBP5, DCAF6, SLC44A1, ITM2B, KLHDC10, RCN2, MARCHF1, HMGA2, MATR3, UBR2, RNF216, HNRNPR, ZDHHC13, KMT2A, HSD17B12, DCPH1, ADCY9, C5orf15, FKBP1A, NXN, NKTR, ZNF346, PDIA6, ABI2, RAB11FIP1, MYEF2, ZDHHC20, RCN1, CTNND1, RNF220, UTP18, LRBA, PCDHGA10, LIN54, TSPAN3, CITED2, GLYR1, ETNK1, COL5A2, ZFHX3, ZNF708, CCNB1IP1, USP15, TRIM65, JMY, UBE4A, MIB1, RBM25, STT3B, PGAM1, OSBPL3, RPS24, ACAP2, YBX1, PIK3R3, SLC30A7, PDS5B, DTD1, HK1, G3BP1, HIPK2, TAFA2, PPP2R1A, SBF2, EHMT1, SPTLC2, DTNA, YIPF3, VIM, MRE11, DHCR7, H3-3A, PRMT9, CNN3, SEPTIN7, PSMC5, SSR3, PLEKHA4, ORC1, RAD21, CTNNB1, RREB1, RPL18A, DAP, HMGA1, H2AZ2, EEF1D, ZFHX4, TROAP, YIPF6, HSPA5, OTUD3, CARM1, PCDHGA3, STMN1, SLC25A51, CAPN15, BABAM2, TMEM209, FBXL20, TP53I11, IL17RC, PRPF18, PSMB2, ATRN, DNA2, PTGER3, AGPAT5, CAMKMT, ITM2A, YAP1, CAPRIN1, MCU, KDELR2, DICER1, FYN, CD2AP, KTN1, PTPN14, ABL2, GRK5, KCTD20, KCTD15, ARHGAP17, SEC62, KAT6B, SERAC1, MCPH1, MELK, RPS6KA2, TOR1AIP2, SLC4A5, FBXW8, MAZ, BRF1, NSD3, CENPP, ARHGAP10, DPY19L1, RNMT, RAB3IP, SMAD9, ARFIP1, ERH, KIF13A, ARL6IP1, ZNF397, CCDC34, SUMO1, ATAD2, SHKBP1, EDEM2, TBX19, RUNDC3B, HOOK1, IGF2BP2, PPP1CC, BRD4, BET1, EIF2D, HECA, PTEN, SKP2, PLXNA1, PALS1, DOK2, LMNB1, SPIN1, C2CD2, PLEKHA2, RPL4, SNX5, VAX1, BPGM, GPRASP3, PCDHGA6, LRRC14, CGGBP1, AIDA, CTTNBP2NL, LYRM7, PICALM, ADCY7, RBBP5, SIN3A, MTA3, MND1, STPG4, ZEB2, UBLCP1, PEMT, FKTN, POLR1E, IGF2BP1, PCDHGC4, EIF2S3, VPS13C, SLX4, YLPM1, TXNDC12, ACTG1, TRIM2, UXS1, SYTL5, VKORC1L1, SLC44A2, DHCR24, LONRF1, SDC2, DDAH1, SDK1, LMNB2, ARFGAP3, ZNF490, WASF1, EEF1B2, GPR75-ASB3, TMPO, SPARC, PTK2, AMMECR1L, SLC1A3, CCDC171, CHN2, CCDC77, EIF5AL1, MANEAL, POLR3G, SLC7A11, ACIN1, GAPDH, ZNF236, KATNAL1, SPAST, FGD4, GABRG3, ITGB1, ACACA, CLMP, LHFPL6, YY1, SP3, CHSY1, SNF8, EIF2AK1, PUM2, SRPRA, RABGGTB, PRKX, SLIT2, STAU1, ADIPOR1, NONO, HSP90AB1, PLEC, PTPN11, ZNF292, RMND5A, PI4K2B, CLDN12, NFIC, LETM1, ARHGAP26, BTBD1, DPP8, MCUB, MLEC, ASH1L, NTM, TFAP2A, SRP9, TTC17, KATNBL1, ATXN7L1, CDH4, EIF3B, TMEM248, PSMD11, YAF2, CTTNBP2, SHANK1, RSBN1, PCDHGA12, DENND2B, ADAM10, MED4, LIPA, NFIX, SUMO3, P4HB, ATN1, SERINC3, SRP72, MACROH2A2, TPM1, KHSRP, TRIM13, CASP7, PDIA4, PIK3CG, ACSL3, CAMSAP1, PRKAR2B, JMJD1C, VPS33A, AKNAD1, ARPC2, ATG9A, TRIT1, IPO7, CAV1, DLC1, LDB2, SYT6, CALM1, MIER1, ASIC2, RIMOC1, PROS1, NIBAN1, ARPC4-TTLL3, CMPK1, BORCS8-MEF2B, SRFBP1, EFNB1, RAB22A, NAV1, SRSF5, G6PD, SRRM2, NFATC3, FRMD4A, TMEM37, DDB2, DVL3, ZNF277, TXNRD1, CD164, HEG1, BICRAL, ARHGAP35, EXT1, CSRNP2, ATP1A1, LTAP1, ZNF106, IQGAP1, DUSP7, GFOD1, CRYZ, CNBP, SSB, FTO, PEDS1-UBE2V1, DLGAP1, TCF4, GOLM1, PAK2, ZBTB2, EPS8, PCDHGB6, SPTLC1, DPF2, RNF157, CYYR1, ZMIZ1, CEP152, SUMF2, CCNY, PHKB, ACTR2, UBE2L3, AP1S2, LYPLA1, FCF1, BRK1, TBX18, MAN1A2, IARS2, VASP, UQCRH, MAPRE1, HNRNPA2B1, PRKACB, RYK, BSG, PNPLA3, PTK7, SCOC, KMT2E, ERBIN, DNM2, ESF1, ELN, COP1, LARP4B, EIF4G2, CENPK, PPM1B, DNAJC10, HPS3, MARCKSL1, BAZ2B, SERTM1, WWC1, SYTL2, AKT1S1, SIRT1, IFFO2, SFXN1, PRMT3, SAR1B, UGGT1, ABCB1, GRB2, NFAT5, CDC42, HS2ST1, SLC16A1, MACROH2A1, ZNF250, EPHA5, FSBP, PCSK6, RNF130, CRK, CREB3L2, KIDINS220, SH3KBP1, ZNF146, PCDH7, ATG16L1, RIMS1, PRTFDC1, SRPK1, FAF2, TMEM120B, GSR, TMED2, SMYD3, MKLN1, TMED7-TICAM2, GLUL, SEC22C, GABPB1, WDR70, RNFT2, PKIG, DYNC1H1, SERP1, RNF2, UBFD1, SLTM, SLC25A46, TTI1, CAMK2D, ZNF224, UNKL, YWHAE, MAN2B2, SCARB1, CPEB3, SNAP23, SH3BGRL, UBTD2, RPN1, NAA15, STAM2, PGD, TTLL12, PHF21A, BDP1, REEP5, MPHOSPH6, PCYOX1, PARG, CLTC, FMO5, DDX17, CTDSPL2, IPO5, RNF150, KCNQ5, ADGRA2, CAP1, PLCB1, TMEM167A, TNPO1, ARHGEF7, PDLIM5, ACVR1B, SET, CFL1, SYPL1, SLC39A14, RFC5, CDH8, RDX, CS, DDX21, VPS26A, PPIA, FGF13, FCGBP, GPR107, SIPA1L2, DSTYK, UBE2J1, DIP2C, NLK, RPA1, VPS36, UBAP2, MMD, TENM2, CACNB2, NUCKS1, MAPK1IP1L, MTPN, TACC1, LIN7C, OSBPL9, PPIL4, GNAI3, SLC1A5, DOCK9, ZIC2, DNTTIP2, CHEK1, UBE2N, RANBP2, MRPS14, INPP4B, COX11, PSD3, EHD2, RASA3, MAPK1, MYO5A, RBPJ, EP300, NIFK, CUX2, FOCAD, FN1, RIF1, SMARCC1, ARHGAP1, THOC2, ATP13A3, ZSWIM1, TMEM259, PDS5A, FSCN1, ACVR2B, RALGAPA1, HOOK3, PITPNC1, KDELR1, RELL1, POLA1, ATP6V0A2, PLEKHA5, TXNDC16, IMMP2L, OLFM3, NPAS3, PAPSS2, ZC3H3, BMPR2, ANKRD17, FGF14, TPP1, AKAP13, HNRNPL, MECOM, PPP2R1B, SLC39A6, RASA1, WDR1, RAD23B, ACSL4, ARL1, LCLAT1, SEL1L, KIAA1328, AKAP7, NACC2, AFF4, REEP3, RPL13A, RGS12, EIF4EBP2, MLF2, HIF1A, SLC17A5, LRRC37B, CAPN2, METAP1D, KIT, PI15, SENP2, SLC35D1, KHDRBS1, KLHL13, GALNT4, PABPC1, SAFB, MAP3K20, GLS, WWC3, LOXHD1, RTN1, MAST2, FAT1, PKN3, OAZ1, TEAD1, CEP85L, UBXN4, TAF2, FOXK2, EPN1, SUPT16H, MAPK14, POLR2E, SMC2, MYH9, PPP2CB, NTNG1, SIRPA, SRGAP2B, SATB2, AMFR, PPP3R1, ZNF76, UBE2W, POLH, MKNK2, ARPP19, PNLDC1, E2F3, OSBPL11, SPPL2A, ZNF609, HTT, ARL15, ITGB5, BIRC5, PIAS2, ABHD18, TMEM33, SORD, APBB2, ERO1A, DNAJB12, TM9SF3, LPP, PCDHGA11, ENAH, FKBP4, PKN2, ARID4B, FBXO32, LIMD1, QSER1, TAF1D, NCKAP1, FNBP4, EZR, SPATS2, PPA2, SNTB2, RBMS3, ATF7, GFRA2, KALRN, SLC7A5, STRBP, ESRRA, NREP, BZW2, SLC12A6, PDCD6IP, GTF2I, RNF168, MBNL1, RAI14, SUPT3H, LARP1B, FARP1, ZYG11B, ZNF24, AGK, PRRC2B, PAPOLA, NCSTN, RDH11, OS9, USF3, DOT1L, PTPRG, NR3C1, FREM1, CMIP, SELENOI, POLR3B, ST3GAL1, RAB8B, NAA50, SMPD4, SIGMAR1, QDPR, FAM91A1, NUP98, SFMBT2, PGRMC2, NBPF9, MED12L, VCL, CSNK1A1, ACAD9, FBN1, TAGLN2, SPCS3, TM9SF4, MFN2, PDAP1, STIM1, UBE2E1, NUCLEOLIN, FNTA, EIF4B, CKAP4, MOB1B, PTBP3, FAM193A, EPB41L2, TULP4, ARCN1, TFDP2, ITGAV, DYNC2I1, TRIP13, NEDD1, CLPTM1L, GIT2, CBR4, PRR14, SLC24A3, FAM111B, OSBPL5, SLC30A6, CALD1, CCDC88A, DAG1, SOS2, WSB2, ANTXR1, MGAT1, FAM53B, CCDC3, STEAP1B, LRPPRC, RERE, PRKD3, HSP90AA1, GDI2, RALGAPB, EIF4G3, STMN3, FNTB, PPIB, AHR, TPGS2, LPCAT1, DUT, STK26, XPR1, DENND4A, LMF1, PCSK2, COXFA4, BCL9, TCF12, MARCHF6, RER1, BICD2, HNRNPK, NASP, LRRC59, SEC14L1, PTPRZ1, PRKDC, ARHGAP12, XPO4, ITPKB, SHPRH, CANX, ANK2, NEMP1, RAD54L2, GPHN, TNRC18, ALK, GPAT4, GNA12, ING3, HSPH1, SETD3, TTC3, SMAD2, NFIA, PREX1, RAD52, NR6A1, SYAP1, SRD5A3, NARS1, MRPS5, NSD2, GINS4, MORC4, ZNF211, DCC, LDHA, GNAS, PCDHGB1, DLG2, OPCML, CLCN6, CLIC4, TASOR, SUPT5H, NELL2, TIMELESS, TRIM24, IDH3A, NAA25, GJA1, VAV2, MCM8, SKA2, ELL2, RPL15, B2M, COMMD10, PAIP2, GALNT7, SQLE, CAND1, GOT2, ZCCHC24, AK3, SPG21, ELF1, CSNK1D, RUFY3, SNAP29, CMTM4, RAD54B, MYEOV, HDAC9, PTGES3, RB1, MROH1, LINGO2, LANCL1, TERB1, AKAP10, PCDHGA9, HDLBP, EXOC6, CDK14, NUP155, LLPH, RPS10-NUDT3, PALM2AKAP2, ARHGEF12, NUTF2, CACUL1, NME4, PGM2, NIN, EEF1G, LRR1, EEF1AKMT2, TBL1XR1, ZNF704, COL4A1, SCYL2, SUZ12, ZNF331, JARID2, ZNF516, UBE2E3, YWHAB, IVD, DHX15, RHOA, TCF3, HS3ST4, DGKD, ZMPSTE24, PIAS4, DIP2B, STARD4, SMC6, SMG6, NCLN, ZNF566, APP, ANAPC16, ARAP1, FAM120A, PIBF1, NACC1, USPL1, RBSN, GALNT1, CTDP1, ROCK2, CNTN4, CCNF, COMMD5, ABHD2, TBX15, EMP2, SCFD2, EBF3, NAE1, UBE4B, LRMDA, MNT, GOPC, PHTF2, EIF4A1, CYTH3, MTF2, TPM4, NUCB1, ATG10, FAM13A, MCM9, ZNF664, CTBP1, OSMR, ANP32A, STK35, MTR, FXR1, BZW1, TARDBP, C6orf62, ZC3H12C, PTMS, CDH11, ZNF703, F2R, HELLS, UBXN2B, TRIM28, SERINC1, EMCN, TRIOBP, ASPM, GSPT1, CCDC92, DNAJC1, HNRNPC, TPP2, SHISA5, LHFPL2, ZC3H13, TCOF1, KPNA3, CSNK2A2, GTF2E1, ABCE1, RBFOX1, DCP1B, MSH3, HCFC1, SNRPN, UBE3C, TM9SF2, WDFY2, NR2F2, CBFB, CDKN1A, XPO1, NAP1L1, CYRIB, AEBP2, RAB10, AGBL1, COLEC12, ARRB1, TENM1, ITGA3, SYNCRIP, PAM, UCHL5, ZBTB20, FAM222B, TMEM109, TXLNG, RAB2B, CAPNS1, ETF1, CCT3, RAB14, NRF1, MATCAP1, CUX1, TMX1, TMBIM6, MTCH2, UBAP2L, WDR72, SLC35C1, SEMA3D, NCAPD2, UBXN11, GNA11, EBNA1BP2, SYCP2L, NCR3LG1, MYL12B, MAP2K6, GRIK2, IQCK, CTBP2, ESYT1, MCTP1, NRDC, HSP90B1, NDST1, RPAP2, SCD, CEP120, RYBP, MTMR4, GALNT2, SGK1, KCMF1, RBM6, COPS2, STARD13, SEMA5B, CELF1, SHOC2, ARHGDIA, PAFAH1B1, CSRNP3, APCDD1, GTPBP3, RO60, ID2, CHST3, CYB5R3, POU2F1, AUTS2, ELK4, CSTPP1, RBFOX2, CTNNA1, SEPTIN11, MADD, JAK1, HDIP1, IL17D, NUS1, DRC8, ZMYND8, UGDH, CEP70, PSMG2, CAPZA1, SRSF3, NPY1R, SRGAP2, IARS1, DOK6, DNAJB1, TSPAN18, TTC13, PCDHGA4, PFN1, EIF5A, ADD3, WDFY1, SUMO2, PCCB, MORN1, RCOR1, PRPF40A, PCBP1, MLIP, TIMM23, EPS8L2, CAPZA2, NET1, TMEM123, PRNP, LRRC8C, WNK1, VMP1, MOB1A, PIK3C2A, SLC38A1, KHDC4, P3H2, PPP1CB, ADAR, ETV1, TRMT9B, SLC23A2, SLC45A4, EVA1C, FNDC3A, RBM15, MYBL2, SSR1, TG, DPYSL5, ADAM9, DNAJC3, ATP1B3, INTS7, LAPTM4B, GATAD2A, B3GALNT2, ACTB, EEF2, HSPBP1, SAE1, GNB4, RPS12, GNAL, CCDC14, IL1RAP, TMEM41B, BPNT2, PRC1, REV1, ATP6V0B, OGG1, CAMK1D, KLF7, SYNJ2BP, SRSF1, MRPS16, ENPP1, CHST11, HECTD1, CCDC91, MTDH, ACTN4, HNRNPUL2, PBRM1, PLOD2, MDFIC, PPFIA1, DYM, RAB1B, CBX5, ARPC5, SNX16, CADPS2, MEMO1, DBNDD1, DAP3, PHF6, HPCAL1, KMT2C, UVRAG, UBA6, ATG5, TOP3A, KDSR, HMGB1, NFIB, NRIP1, TOP1MT, ZBTB7A, PRRC2C, KDM2A, CYP51A1, ARID5A, ERGIC1, TSPAN13, CNTNAP2, PDZRN3, RBMS1, KAT6A, PDE4D, PCDHGB5, SPG11, GNAZ, KANK2, ZNF282, TNRC6C, IPO8, MFF, LARP1, DPYD, SERBP1, CSNK1G1, COL25A1, FAM168B, LRRC8A, PCLAF, ATP13A2, ARF1, MDM2, PDP2, COTL1, MYH10, PTDSS1, SREBF2, PDE1A, TOX3, DBN1, PKD1, G3BP2, TBKBP1, EIF2AK2, CACNA2D1, MMGT1, IGF1, AP2B1, C1orf198, GAS2L3, GPC3, NDUFA5, CNTN6, DPF3, PARP1, MAN2A1, RTKN2, ITPR1, SFPQ, EXD3, VPS8, SIAH1, CCND1, ATF7IP, AKR1C3, DDX6, PCDHGB7, OAS3, LSAMP, TBC1D9, FSTL1, MGAT5, MYO10, SKP1, MCCC2, GAS1, SC5D, KCNA2, HSPA4L, SART3, ASB3, EIF2S1, ZNF7, STK39, BRWD3, RRP1B, TCF20, RSRC2, UCKL1, UHMK1, ISCA1, POLR1B, PIP5K1C, PRDX1, KDM4C, UBE2V1, TNC, DNAAF9, TIMP3, SH3TC2, GFPT1, ST6GAL1, SLC3A2, FAM217B, PCDHGC5, PCDHGC3, NHS, GATAD2B, FRYL, RPL30, FADS2, MAML3, NPRL3, EXOSC2, TAF15, LAPTM4A, MAGT1, ABCD3, PPP2CA, AKAP11, RFX7, GABPA, MAP3K4, PACS1, FREM2, XRCC1, CAPZB, RPS6KA5, TRAK2, NMRAL1, UPF2, SMC1A, FLI1, GDF6, FLRT2, CFDP1, SMTN, CALR, ARHGAP32, LAMP1, APOBEC3F, RPL39, LIFR, TIAM2, RPL36A-HNRNPH2, SEC23A, DIABLO, MAP3K2, RSRC1, ZCCHC17, CCDC47, HERC4, PLBD2, ERBB4, RIC1, EHBP1, TMEM222, GET4, UBE2D2, EMSY, FOXP4, AMD1, EPHA3, GDF5, STAG2, HMGXB4, NLN, EPB41, OLFM2, DCHS1, FTL, WIPI2, TRPM4, PMF1, C1orf159, ARID1B, MTUS1, ARV1, BTBD2, ASPSCR1, XRN1
Column: 41467_2019_11910_MOESM4_ESM.xlsx-PEAKS_scr-Gene_symbol
Caption: is a mRNA stability and translational regulator with some well-described targets, such as IGF237, NRAS3**1**  Supplementary Data 1

Paper: PMC6726650 (part 1 of 2)
